Gene lists read by software from the paper's tables and supplementary files (Rummagene). Names were converted to human gene symbols, whatever the organism studied; row order is not kept.

Genes (5): AANAT CYGB RHBDF2 SPHK1 UBE2O
Column: pone.0112380.s001.xlsx-aanat1a-Unnamed_5
Caption: a cytoglobin, and the globin cluster that framed aanat1 and 2 (Fig. 3A-B, and **S1 Data**)  Detailed information about genes involved in the synteny analysis. Each of the four tables displays precise name, accession number and Ensembl location of genes involved in the synteny analysis for aanat1a, aanat1b, aanat2, and aanat2′. Six genes found upstream and downstream of each aanat paralog were annotated, using the stickleback genome (Gasterosteus aculeatus) as a reference. Cells highlighted in yellow provide the contig number on which were found the targeted genes in the AGKD01 salmon genome, since S. salar is not referenced in Ensembl.(XLSX)  Click here for additional data file

Genes (5): MPG NPRL3 POLR3K RHBDF1 SNRNP25
Column: pone.0112380.s001.xlsx-aanat2-Unnamed_5

Paper: PMC4259306
